Gene lists read by software from the paper's tables and supplementary files (Rummagene). Names were converted to human gene symbols, whatever the organism studied; row order is not kept.

Genes (93): SYMPK, U2AF2, INTS6, PABPC4, INTS3, SF3A3, SF3B1, SF3A2, CSTF1, RBM3, CHD1L, SSU72, XRCC5, INTS9, PABPC1L, DDX39A, CDK9, G3BP2, SF3A1, CELF1, DDX23, PABPC1, CPSF4, PTBP1, INTS4, INTS11, PRKDC, XRN2, SFPQ, ZCCHC8, TARDBP, WDR82, PABPC4L, EIF3I, PRPF38B, DDX5, CSTF3, PPP1R10, WDR33, SCAF4, CTIF, SNRPD2, IFIT3, MBNL1, PARP1, POLR2J, ELAVL1, RBM25, POLR2B, CDC73, INTS7, GAPDH, CSTF2, EIF3A, CIRBP, NONO, EIF3E, EIF2A, SND1, INTS2, PRPF19, SRSF6, GTF2I, U2AF1, HNRNPH1, POLR2E, CSTF2T, MTREX, INTS10, DDX17, SUPT16H, RBM7, DDX39B, NOVA2, PAPOLA, CHD1, TAF15, CPSF2, CPSF1, DDX20, DDX6, CLP1, INTS8, RBM39, SUB1, IFIT1, CPSF6, SRSF4, RPAP2, EIF3G, PPP1CB, DROSHA, CTR9
Column: 12967_2019_1986_MOESM1_ESM.xlsx-Table_S3-Unnamed_1; 12967_2019_1986_MOESM1_ESM.xlsx-Table_S4-Unnamed_1
Caption: From a total of 4**1**  Additional file 1. Additional tables

Genes (6): DICER1, IGF2BP1, CCND1, RAB10, FGF2, CCND2
Column: 12967_2019_1986_MOESM1_ESM.xlsx-Table_S6-Table_S6_Quantification_of_alternative_APA_isoforms
Caption: From a total of 4**1**  Additional file 1. Additional tables

Paper: PMC6686416
